Paper: PMC3742750
Source: Rummagene, which extracts columns of genes from supplementary tables. Genes are given as human symbols even where the study used another organism, and not in the table's order.

Column: ol-06-01-0275.nxml--Gene_Symbol
Caption: order to identify genes that were equally or differentially expressed in the two entities (**Tables II**)  Genes with differing trends between meningiomas and schwannomasDownregulationJUNSERPINE1EGFRCD44ITGA3NCAMUpregulationITGA4ITGA6CTNB1
Genes (37): ANGPT1, APAF1, BAD, BAX, BIRC5, CCND1, CD44, CDKN1A, CDKN2A, CFLAR, COL18A1, CTNNB1, CXCL8, FAS, FLT1, FOS, ICAM1, IFNA1, ITGA2, ITGA3, ITGAV, JUN, KISS1, MDM2, MMP9, NFKBIA, PLAU, PLAUR, PRKDC, RASA1, RB1, SERPINE1, TEK, THBS1, THBS2, TNFRSF25, VEGFA

Column: ol-06-01-0275.nxml--Expression
Genes (8): CD44, EGFR, ITGA3, ITGA4, ITGA6, JUN, NCAM1, SERPINE1
